Gene lists read by software from the paper's tables and supplementary files (Rummagene). Names were converted to human gene symbols, whatever the organism studied; row order is not kept.

Genes (39): PARP3 ASB16 EFCAB13 B4GALNT2 SLC4A1 RFC3 PLXNB1 RECQL5 KAT7 POLE FANCI RAD51B VEGFC SP2 ANKFN1 IGHMBP2 RAD18 HOXB13 XRCC1 CYP3A43 GSTM1 PDGFRA RAD51D WNK4 UTP18 RAD52 RNASEL MSH2 FANCA EGFR MLH1 UGT2B15 CHAD POLG PARP2 KIF2B PARP4 BLM LRRC46
Column: v1.xml-Table_3-GENE

Paper: PMC4142071
